Gene lists read by software from the paper's tables and supplementary files (Rummagene). Names were converted to human gene symbols, whatever the organism studied; row order is not kept.

Genes (5): DGAT1 DLK1 FABP4 FASN GAPDH
Column: main.nxml--Gene; mmc1.docx-0-Gene
Caption: as the housekeeping gene. The Primers sequences used in this study are listed in **Table 1**  The primers of qPCRPPAR-γFABP4DGAT1DLK1FASNALPGAPDH

Paper: PMC10776777
